Paper: PMC6997863
Source: Rummagene, which extracts columns of genes from supplementary tables. Genes are given as human symbols even where the study used another organism, and not in the table's order.

Column: main.nxml--GENE
Caption: enhance the risk of incidence neurological disorders such as AD in the Middle East (**Table 1**)  Single Nucleotide Polymorphisms in genes that acts as a major risk factor for AD and DM developmentACE1FTOTCF7L2PPAR-γ2ApoEBIN1CLUABCA7CR1PICALMFRMD4A
Genes (9): ACE, CR1, PICALM, ABCA7, BIN1, FTO, TCF7L2, CLU, FRMD4A
